Paper: PMC7782530
Gene lists read by software from the paper's tables and supplementary files (Rummagene). Names were converted to human gene symbols, whatever the organism studied; row order is not kept.

Column: 42003_2020_1528_MOESM3_ESM.xlsx-Sheet1-Gene_Name
Caption: We focused on characterizing the effect of PIM**1**  Supplementary Data 1
Genes (18): MDC1, PDAP1, YWHAZ, ANKS1A, PUM1, EDC3, CLASP1, TCOF1, PKP2, CHMP7, RACGAP1, HNRNPDL, NCOR1, DCAF10, NDRG1, TUSC2, HNRNPA1, EAF1

Column: 42003_2020_1528_MOESM4_ESM.xlsx-Cohort_807b_for_AR_analysis-PR807a
Caption: expression alters the levels and membrane localization of beta-catenin and the membrane glycoprotein KAI1 (CD8**2**)  Supplementary Data 2
Genes (27): NDUFA2, C12orf57, C2, C6, DIO2, ARHGEF15, PLEKHM1, F7, ATP5PF, DIO3, F9, F8, C7, MAB21L3, F5, C9, C4A, ENPP3, CD80, F10, TWF1, C5, C3, UBA7, ACKR2, F3, CENPX
